Source: Rummagene, which extracts columns of genes from supplementary tables. Genes are given as human symbols even where the study used another organism, and not in the table's order.

Genes (10): C12orf57, C2, C3, C4A, C5, C6, C7, C9, PLAC8, SUPT20H
Column: v1.xml-Table_2-Unnamed_0

Paper: PMC5515464
